Paper: PMC4165445
Gene lists read by software from the paper's tables and supplementary files (Rummagene). Names were converted to human gene symbols, whatever the organism studied; row order is not kept.

Column: bi500862c.nxml--isoform
Caption: Each sensor was validated and characterized by determining the kinetic parameters of phosphorylation (Table **3**)  Kinetic Parameters for Each MAP Kinase Activity SensorJNK1JNK2JNK3ERK1ERK2p38αp38β
Genes (5): MAPK1, MAPK8, MAPK9, MAPK10, MAPK3
